Source: Rummagene, which extracts columns of genes from supplementary tables. Genes are given as human symbols even where the study used another organism, and not in the table's order.

Genes (12): P2RY12, P2RY1, ENTPD2, P2RY2, P2RY11, P2RY13, ENTPD3, P2RY6, P2RY14, ENTPD8, P2RY4, ENTPD1
Column: MI2014-879895.pdf-1-Gene

Paper: PMC4158428
